Gene lists read by software from the paper's tables and supplementary files (Rummagene). Names were converted to human gene symbols, whatever the organism studied; row order is not kept.

Genes (43): ACTA2 ACTG2 ADAMTS2 ANGPTL2 APOE ARHGAP4 CCDC80 CCN1 CLU COL11A1 COL15A1 COL18A1 COL8A1 CYP2W1 EMILIN1 FBLN1 FBLN2 FBN1 FGFRL1 HTRA3 INHBA ISLR ITGA5 LOXL2 LTBP3 MFGE8 MMP9 MRC2 MXRA5 MXRA8 MYLK NOTCH3 PDGFRB PGGHG PLAU PXDN SERPINE1 SFRP2 SFRP4 SYNPO2 THBS2 TNS1 VCAN
Column: 41598_2024_77248_MOESM1_ESM.pdf-1-ANTXR1

Genes (43): ADAM12 ADAMTS12 ADAMTS4 ADGRA2 AKAP12 AOC3 ARHGEF17 ARL4C AXL CD163 CERCAM CNN1 COL10A1 COL14A1 COL5A3 COL7A1 COL9A3 COMP CXCL5 DCHS1 DDR2 EFEMP1 EFEMP2 FAM20C FGFR1 FNDC1 FSTL3 GEM GGT5 GPX3 HSPA1A ITGA11 LOX MEGF6 MFAP4 MGP NRP2 OLFML2B PRRX1 RCN3 SLC2A3 STAB1 TUBB6
Column: 41598_2024_77248_MOESM1_ESM.pdf-2-FLNC

Genes (40): ADAM8 AKT3 AMOTL1 APOD BCAT1 C11orf96 C5AR1 CACNA1H CCL21 CCN4 CPXM1 F13A1 FAP FIBCD1 FRMD6 G0S2 GUCY1A1 ITGA7 ITGAX JCAD KIF26B L1CAM LCN15 LMOD1 LRRC15 MAP1A MAP1B MSRB3 NIBAN1 NXN OBSL1 PDLIM3 PODN PRELP S1PR3 SPHK1 SPOCK1 SSC5D SYNM TIE1
Column: 41598_2024_77248_MOESM1_ESM.pdf-3-ASPN

Genes (43): ADAMTS14 ADAMTS7 ADAMTSL2 C7 CDK14 CDKN2A CHRDL2 CLMP COL8A2 CPXM2 CRABP2 CSF3R F5 FBXL16 FIBIN GFPT2 GPC6 HES4 HMCN1 HSPB8 IGFBP6 INHBB ITGAM LAMA2 MEIS1 NLRP2 NTM PCDH7 PDLIM4 PLN PTGIS SBK1 SCARA3 SCARF2 SEMA6B SGCD SIGLEC1 SLC11A1 SLIT3 SPTBN5 SVEP1 TGFB3 ZNF469
Column: 41598_2024_77248_MOESM1_ESM.pdf-4-VASN

Genes (42): ACKR1 ADAMTS5 AQP9 ATP10A BAIAP3 BNC2 BOC CNTNAP1 COLEC12 CYP1B1 DLG4 EGR2 EVC FGF7 FLT4 GAS1 GJC1 GPSM1 JPH2 LZTS1 MAPK15 MARCO MCC MITF MPDZ MRGPRF NXPH4 OSM PALM PCDHGC3 PLCH2 PLIN4 PNPLA7 RGMA SCARF1 SLIT2 THBS4 TNXB TREM2 TRPS1 TSHZ2 VGLL3
Column: 41598_2024_77248_MOESM1_ESM.pdf-5-TCEA2

Genes (40): ADH1B ADRA2C ANK2 C14orf132 CACNA2D1 CHIT1 CILP CRMP1 ECM2 FLRT2 GLI2 GLI3 HDAC9 HK3 HSPA6 HSPB7 JAM3 KCNE4 KCNMB1 LAYN MN1 MYH7B NHSL2 OLFM1 RIMKLB SCUBE3 SELE SGIP1 SLC22A17 SLC29A4 SPEG STON1 TAFA5 TENM3 TENM4 TNFAIP6 UCHL1 VSTM2L ZNF512B ZNF521
Column: 41598_2024_77248_MOESM1_ESM.pdf-6-NPTXR

Genes (42): ABCC9 ADAMTS10 ADCY5 C4A CACNG4 CALB2 CARD9 CCDC78 CHRD CTXN1 CXCL6 DACT3 DKK2 DTNA EPHA3 FXYD6 GNAO1 HSPB6 MMP17 NPR1 OGN OR51E1 PALM3 PEG10 PI15 PLXNA4 PRKD1 PRODH PSD PTGER3 RBMS3 RTL8B RUNX1T1 SCG2 SCUBE2 SORCS2 ST6GALNAC5 SYNGR3 TACR2 VGF WNT10A ZBTB46
Column: 41598_2024_77248_MOESM1_ESM.pdf-7-ITGBL1

Genes (43): ADAM33 ADAMTS6 ADGRD1 AQP5 CCDC8 CHST1 CRISPLD1 CSF3 FCN1 FGF19 GALNT15 H4C8 HHIPL1 LDOC1 LHX6 LYVE1 MASP1 MDGA1 NOX4 NPR3 NTSR1 NXPH3 P4HA3 PIEZO2 PLPP4 PLXNB3 RGS4 RIMBP2 RNF150 SCX SFRP1 SHISA6 SLC38A11 SLC4A3 SPOCD1 SV2A SYNDIG1 TGFB2 TRO TWIST1 UST ZFHX4 ZNF467
Column: 41598_2024_77248_MOESM1_ESM.pdf-8-TM4SF4

Genes (41): ADAMTSL3 ARSI C6orf15 CD300E CDH2 CHRNA3 CORIN CPT1C CR1 CSMD2 DIPK1B DPT EFS ELFN1 EN2 EPHB6 FPR2 FST GAMT HCAR2 IGFBPL1 ISM1 KCNJ15 KREMEN2 LMO3 MC1R MEX3B MMP13 NGFR PPP1R3C PRKAA2 PYGO1 RBPMS2 RTL5 SAMD11 SHISAL1 SNCG STUM TRPM5 WASF3 ZBTB16
Column: 41598_2024_77248_MOESM1_ESM.pdf-9-TRPV4

Genes (41): ABCA8 ADAMTS16 ADGRG3 ANGPTL1 AR C3orf80 CHSY3 CILP2 CLDN9 COL22A1 COL24A1 CST2 CYS1 DCLK1 DKK1 F7 HOXC6 IL24 KLHDC7B LILRA6 LOXL4 LYNX1 MAPT MMP16 MYOM1 NTNG2 PCDHB15 PLPPR4 POPDC1 POPDC2 PTGIR SIX4 SRRM3 SSTR5 SYCP2 TERT THSD7A TMEM200B TUB ZFPM2 ZNF154
Column: 41598_2024_77248_MOESM1_ESM.pdf-10-DNM3OS

Genes (39): ANKRD65 ATP1A2 BACH2 CSDC2 DSEL EEF1A2 FABP4 FAM110B GREB1 GRP HAND2 HEPHL1 INSM1 ISLR2 KCNK15 KIF5A LY6G6C MAP2 MPP2 MUC16 PNCK PNMA8A PPFIA4 PRDM6 PRICKLE1 PTPRN RELN RGS17 RNF212 SALL2 SCN9A SIX2 SLC6A19 SYNC TRABD2B VWCE WNT7B ZBTB20 ZNF471
Column: 41598_2024_77248_MOESM1_ESM.pdf-11-CDH23

Genes (35): ABCA6 AFF3 ANKRD33B APLP1 ARHGEF25 BEAN1 C1QTNF7 CASQ2 DYNC1I1 EFNB3 EPYC EVC2 FILIP1 GREB1L HOXD11 LAMP5 LDB3 LRFN1 MAP6 MGAM NACAD NAV3 NCAM2 PCDHGA6 PHYHD1 PHYHIP PLPP7 REEP2 SEMA3D SGCA SLC38A3 TH TMCC2 WFIKKN1 ZNF677
Column: 41598_2024_77248_MOESM1_ESM.pdf-12-C20orf204

Genes (36): ADCY2 AMPH APOB B4GALNT1 BSN CHRM2 CNTN1 CORO2B DGKI ELFN2 EPHA7 FNDC11 FSTL4 GALNT9 GRIN2C IBSP IGFN1 KCNIP3 KIF1A KL MCEMP1 MEFV MEOX2 NFE2 NKX3-2 NLGN4X OMD OPRD1 OR51E2 RTN4RL2 SCN7A SLC6A1 STX1B TMEM121 TPSD1 ZNF90
Column: 41598_2024_77248_MOESM1_ESM.pdf-13-HECW1

Genes (40): ACTC1 ASPNAT ATP8B3 C2CD4C CALCA CAND2 CCBE1 COL11A2 DCHS2 DRD4 FAM171A2 FAM178B FLRT1 GALNT16 GRID1 GRIK5 HCAR3 HOXC4 HS3ST2 ITGA10 KCNT1 KLC3 KLRG2 LRRC4B MAMDC2 NAP1L3 PDZD4 PGR PYGM SLC45A1 SLIT1 SNCA SOX5 ST18 TF UBE2QL1 UNC5A WDR86 ZFP92 ZNF385D
Column: 41598_2024_77248_MOESM1_ESM.pdf-14-SOX11

Genes (33): ADCYAP1 ARC BHMT2 CCDC184 CTSG DLG2 EBF3 FADS6 FGF9 GALNT14 GASK1A GPM6A IGSF1 IGSF21 IQSEC3 KISS1 MYT1 NALCN NPTX1 NRK PCDH9 PCDHB7 PCDHGA11 PCDHGA12 PCDHGA7 PDZRN4 SCN5A SLC22A31 SV2B TUBB3 VWA5B2 ZNF135 ZNF750
Column: 41598_2024_77248_MOESM1_ESM.pdf-15-LINC02672

Genes (36): ABCA9 ADD2 ADGRB1 ANKLE1 BCHE C1QL1 CDH4 CSF2 CST6 DIRAS1 DUSP9 EBF2 ECEL1 FAM180A FIGN GJA3 HAND1 HCN2 ICAM5 IGFBP1 INSYN1 IQCJ-SCHIP1 LONRF2 PRIMA1 PROK2 PRTG RBFOX3 RUNDC3A RYR1 SLC26A9 STK32B SUSD5 TLL1 VWDE XIRP1 ZNF727
Column: 41598_2024_77248_MOESM1_ESM.pdf-16-DPYSL4

Genes (33): APCDD1L AVPR2 C5orf46 CORO6 CYP19A1 DRAXIN ERFL FCAR GAP43 GFRA3 HBA1 IGF1 KCND2 KCNF1 KCNH6 KCNK17 KCNK3 KIF17 KLK4 LEFTY2 MICU3 MMP8 NECAB1 PANX2 PCDHGA5 PNMA8B PTX3 SCN3B SORCS1 SRXN1 STAC TMEM240 WNT6
Column: 41598_2024_77248_MOESM1_ESM.pdf-17-ADAMTS3

Genes (36): AK5 ATRNL1 B3GAT1 CADM3 CNR1 CRTAC1 DNAH11 DNER FAT3 FMN2 FRMPD1 HAP1 HAS1 KCNB1 KCNH3 KLHL4 KRT86 LBP LRRTM1 NOS1 NTRK3 PIP5KL1 PLP1 PPFIA2 PRND PRSS53 RNF112 ROS1 SEMA3E SHANK1 SLC34A3 SLC35F1 SOX10 SPESP1 TSPAN32 ZNF667
Column: 41598_2024_77248_MOESM1_ESM.pdf-18-SHOX2

Genes (35): AGTR1 APOA1 AQP6 CCDC180 CDH19 CST4 CYTL1 DLL3 DPY19L2 DRC11 GRK1 HTR2A LRFN2 MOV10L1 NIBAN3 OTOF PABPC4L PACSIN1 PAPPA2 PCDHB5 PIANP PKNOX2 PRPH2 QRFP RBM20 RND2 SEC14L4 SH2D5 SLC34A2 SLC5A12 SNAP25 TBX1 TMEM130 ZNF257 ZNF418
Column: 41598_2024_77248_MOESM1_ESM.pdf-19-TMPRSS9

Genes (32): ADAM11 AHSG AP3B2 BAALC CAMK2B CCDC154 CDO1 COL6A6 CRIP3 CRYBA2 CYP27C1 DRD1 EYA4 FCER2 GPIHBP1 GRIK2 HOXC8 HOXC9 KRT81 LY6H MPPED2 PAK3 PEG3 POU4F1 PRG4 PTH1R SCRG1 SYPL2 TCHH TMEM169 TTC16 TTLL10
Column: 41598_2024_77248_MOESM1_ESM.pdf-20-ADAMTS18

Genes (28): ACTA1 ALPP CNTN2 DCT DGKB DPP6 IGLON5 KCNQ2 KCNT2 LDLRAD2 MAGEL2 NKAIN4 NRXN1 NTRK1 PAEP PCP4L1 PRPH PWWP3B RGR SCHIP1 SFTPB SYT5 TCEAL2 TENM1 TMEM52B WSCD2 YPEL4 ZNF208
Column: 41598_2024_77248_MOESM1_ESM.pdf-21-RNF224

Genes (29): BARX1 CIMAP1D CLEC17A EDARADD ELAVL4 ERICH4 FGF14 HOXA4 IFITM10 INA LINGO3 LRRC4C MYH4 MYO16 NSG2 PABPC5 PCDHGA4 PNMA6A PTPRZ1 RIC3 SCG3 SLC2A14 SLC6A17 SMYD1 TDRD9 TMEM59L TRPM3 UPK2 XCL1
Column: 41598_2024_77248_MOESM1_ESM.pdf-22-VWFP1

Genes (27): ADCYAP1R1 AIRE CDK5R2 CPZ CTNNA3 DLX1 GDF6 GJB7 GRIN3B GTSF1 HOXC10 IGFL1 KRT14 NEXMIF OBP2B PCDHA10 PCDHB6 PCDHGB1 PCYT1B PENK PIRT PLEKHG4B SCN2B SLITRK4 SULT1E1 TECTA TMEM179
Column: 41598_2024_77248_MOESM1_ESM.pdf-23-CDH7

Genes (30): A2ML1 ART4 BEX1 CARTPT CBS CEND1 FRRS1L GALNT13 GPR78 GRIA3 IHO1 LMX1B MCHR1 METTL24 MYOZ3 NGF NLRP12 NTN5 NUDT10 PTPN5 RFX8 RIMS1 SKIDA1 SLC17A7 SLC5A11 TMEM74 TRPC3 TUBB4A ZNF365 ZNF835
Column: 41598_2024_77248_MOESM1_ESM.pdf-24-AL021392_1

Genes (25): ADGRB3 C1QTNF4 C8orf34 C8orf88 CNGA3 COL26A1 CPEB1 DBH DNAAF1 GJB6 KCNK2 KCNQ5 PKD1L2 PLCXD3 PNMA5 RANBP3L RETN RGS20 RORB RSPO1 SCN4A SERTM2 SEZ6 TCF15 TDRD10
Column: 41598_2024_77248_MOESM1_ESM.pdf-25-PADI4

Genes (27): ATP6V0A4 BHLHA9 CCDC144A CCDC85A DLX2 FGF5 FLG GPR83 GRIN2A HS3ST4 IZUMO1 KCNA6 LOXHD1 LRP2 LRRC70 MGAT5B MS4A4E MYO3A NAT16 SBSN SEZ6L SLC13A5 SYT14 THSD7B VAX2 XKR4 ZNF454
Column: 41598_2024_77248_MOESM1_ESM.pdf-26-SOAT2

Genes (25): CALML6 CALY CFAP161 CMA1 CYP26A1 CYP46A1 ERVH48-1 FAM43B GDAP1L1 GOLGA6L2 HYDIN KCNE1 LVRN NLGN1 NTNG1 SLITRK3 SNAP91 SPOUT1 TAGLN3 TDRD12 TMPRSS11E TNR WNT16 WNT9B ZSCAN23
Column: 41598_2024_77248_MOESM1_ESM.pdf-27-LY6G6E

Genes (25): ADGRD2 ANKRD1 ASIC4 CASQ1 CELF4 CLEC4F DLK1 EMX2 EXTL1 FBN3 HOXC12 HS6ST3 IGDCC3 INSL6 KIRREL2 LPAR4 MMP23B NOG NOX5 NXNL2 PCDH10 PCDHA3 PCDHGC5 STAC2 TRARG1
Column: 41598_2024_77248_MOESM1_ESM.pdf-29-SLC5A4

Genes (22): ATP2B3 AZU1 BNC1 CGB5 CHRNG CIDEA CLVS2 CTRC DACH2 DCAF12L2 DEMA1 GADL1 GRM3 KLF14 LY6K NETO1 OR51B5 PMP2 SFTPA1 SOHLH1 SRRM4 SYT16
Column: 41598_2024_77248_MOESM1_ESM.pdf-39-AC092338_2

Paper: PMC11530676
